Paper: PMC9212983
Gene lists read by software from the paper's tables and supplementary files (Rummagene). Names were converted to human gene symbols, whatever the organism studied; row order is not kept.

Column: mmc2.xlsx-proteins-Protein; mmc5.xlsx-death-Protein; mmc5.xlsx-intubation1-Protein; mmc5.xlsx-icu-Protein; mmc5.xlsx-max_SOFA-Protein; and 15 more
Caption: we found that the clinical act of intubation significantly alters a patient’s metabolic profile (**Table S3**)  Table S3. Metabolic effects of intubation, related to Figure 2
Genes (215): ACE2, ADA, ADAMTS13, ADM, AGRP, ALCAM, AMBP, ANGPT1, ANPEP, ARTN, AXIN1, AXL, AZU1, BOC, CA5A, CASP3, CCL11, CCL13, CCL15, CCL16, CCL17, CCL19, CCL2, CCL20, CCL23, CCL24, CCL25, CCL28, CCL3, CCL4, CCL7, CCL8, CD163, CD244, CD274, CD4, CD40, CD40LG, CD5, CD6, CD84, CD8A, CD93, CDCP1, CDH5, CEACAM8, CHI3L1, CHIT1, CNTN1, COL1A1, CPA1, CPB1, CSF1, CST5, CSTB, CTRC, CTSD, CTSL, CTSZ, CX3CL1, CXCL1, CXCL10, CXCL11, CXCL16, CXCL5, CXCL6, CXCL8, CXCL9, DCN, DECR1, DLK1, DNER, EGFR, EPHB4, FABP2, FABP4, FAS, FGF19, GDF15, GDNF, GLO1, GP6, GRN, HAO1, HAVCR1, HGF, HMOX1, HSPG2, ICAM2, IDUA, IFNG, IGFBP1, IGFBP7, IKBKG, IL10, IL10RA, IL10RB, IL12B, IL13, IL16, IL17A, IL17C, IL17D, IL17RA, IL18, IL1R1, IL1R2, IL1RN, IL2, IL20RA, IL27, IL2RB, IL33, IL36R, IL4, IL4R, IL5, IL6, IL6R, IL7, ITGB1BP2, ITGB2, KITLG, KLK6, LEP, LIF, LIFR, LPL, LTA, LTBR, MARCO, MB, MEPE, MERTK, MMP10, MMP12, MMP2, MMP3, MMP7, MMP9, MPO, NGF, NPPB, NRTN, NTF3, OSM, PAPPA, PARP1, PCSK9, PDCD1LG2, PECAM1, PGF, PGLYRP1, PI3, PLAUR, PON3, PRELP, PRSS27, PRSS8, PRTN3, PTX3, RARRES2, REN, RETN, S100A12, SCGB3A2, SELE, SELP, SELPLG, SERPINA12, SFTPD, SIRT2, SLAMF1, SLAMF7, SOD2, SORT1, SPON1, SPON2, SPP1, SRC, STAMBP, STK4, SULT1A1, TEK, TF, TFF3, TFPI, TGFA, TGM2, THBS2, THPO, TIMP4, TNF, TNFRSF10A, TNFRSF10B, TNFRSF10C, TNFRSF11A, TNFRSF11B, TNFRSF13B, TNFRSF14, TNFRSF1A, TNFRSF1B, TNFRSF9, TNFSF10, TNFSF11, TNFSF12, TNFSF13B, TNFSF14, TREML2, TRRAP, TSLP, VEGFA, VEGFD, VSIG2, XCL1

Column: mmc3.xlsx-protein_pathway_assignments-Protein
Caption: pathways. Detailed results of the differential analysis and pathway mappings can be found in **Table S4**  Table S4. Statistical results for COVID-19 vs. control analysis, related to Figure 2
Genes (35): ADA, ALCAM, BOC, CCL16, CCL17, CCL2, CCL24, CCL7, CCL8, CD274, CDH5, CSF1, CTSD, CXCL10, CXCL11, FAS, GP6, IFNG, IL12B, IL17RA, IL1R1, IL1RN, IL6, IL7, LIFR, MMP7, MPO, PCSK9, PECAM1, SELP, SPP1, TNFRSF10A, TNFRSF10C, TNFSF11, TNFSF13B
